Paper: PMC10034127 (part 14 of 19)
Gene lists read by software from the paper's tables and supplementary files (Rummagene). Names were converted to human gene symbols, whatever the organism studied; row order is not kept.

Column: mmc8.xlsx-Sheet1-Unnamed_21
Genes (532): AARD, ACE, ACSM2A, ACSM2B, ADAM28, ADAMTS2, ADARB1, ADGRD1, ADGRE2, AGMAT, AGTRAP, AK4, AKAP1, AKAP6, ALG12, ALS2, ANKRD42, ANKS1A, AP2A2, APTX, AQP7, ARHGAP20, ARHGAP28, ARHGAP31, ARHGEF38, ARID2, ASAH2, ASCL1, ASCL2, ATP23, ATP2B2, ATP5PB, ATXN7, AUTS2, AWAT2, B3GALT1, B3GALT6, B3GAT2, BAZ2A, BCAP29, BCLAF3, BEST3, BHMT, BICDL1, BID, BLOC1S5, BMP2, BPNT2, BSDC1, BTBD19, BTBD7, C11orf87, C1QTNF1, C1orf35, C2CD4C, C2orf68, C3orf38, C3orf70, C5orf47, C7orf25, C8orf34, C9orf40, C9orf78, CABP7, CACNG7, CALHM1, CALHM5, CAMK2A, CAMKV, CAMTA1, CARD14, CASP9, CCDC144A, CCDC6, CCN4, CD109, CD163, CD274, CD28, CD47, CD93, CDADC1, CDH23, CDH26, CDIN1, CDK12, CDKL1, CDS1, CENPL, CETN1, CFAP20DC, CFHR4, CHMP3, CIAO1, CIBAR1, CLDN22, CLEC12B, CLIC5, CLNK, CNTNAP5, COA4, COL24A1, COLEC10, COQ7, CORO1C, COX8C, CPLX3, CRYBG3, CSNK1G1, CSTB, CSTF2, CTCFL, CTNNA3, CTNNBIP1, CTRC, CTSO, CUL3, CX3CR1, CXCL14, CXCL9, CXorf38, CYP11B1, DCAF7, DCLK1, DCN, DDX10, DDX20, DECR1, DEFB107A, DEFB107B, DGCR6, DGKI, DHRS7, DIO2, DISC1, DLD, DLG2, DLGAP2, DLGAP3, DLX3, DNAJC11, DNAJC15, DPH6, DPT, DPY19L4, DRC2, DSCAM, DSG3, DUS4L-BCAP29, DZIP1L, EARS2, EBPL, EDDM3A, EDN1, EDRF1, EIF2B3, ELAVL3, EMB, ENOX2, ENTPD4, EPPIN, ERI1, ERICH3, ETFBKMT, ETV3, EXOC3, EXOSC3, EXOSC7, F2RL1, FAM168A, FAM177A1, FAM184B, FAM186B, FAM229B, FBXL16, FBXO44, FCN2, FGF10, FKRP, FKTN, FNBP1L, FRMD3, FRMD6, FSTL1, FSTL4, FUNDC2, GABRA4, GALNT15, GALR1, GANC, GATAD2B, GBP4, GCA, GCH1, GDI2, GFM1, GIMAP4, GLIPR1L2, GLUL, GMNC, GPAM, GPATCH11, GPM6A, GPR161, GPR180, GPR183, GPR39, GRAMD1C, GRIN2A, GRIN3A, GRM6, HCN3, HDGFL1, HEBP1, HEXIM1, HGFAC, HLA-DRB1, HMGCLL1, HMGN2, HMX1, HNRNPD, HOXA1, HOXA9, HOXB2, HOXB5, HPS3, HS3ST3A1, HSDL2, HSPA6, HTR5A, IBA57, IDE, IFFO2, IFNG, IFT54, IGDCC4, IGSF11, IL10, IL13RA1, ILDR2, IMPG1, IPO5, IRAK3, ISY1, ISY1-RAB43, ITGAM, IYD, JAKMIP2, JAM3, KATNIP, KCNB1, KCNK13, KCNN3, KCNQ3, KCNS2, KCTD16, KCTD5, KDM2B, KIDINS220, KIF6, KLHL18, KLHL42, KLK7, KLRC3, KMT2A, KRAS, KRTAP4-9, LAIR1, LCLAT1, LDB2, LEPROTL1, LETMD1, LIN9, LIPC, LIPN, LOC128125822, LONP2, LRP6, LRRC39, LTO1, LYPLAL1, LYSET, M6PR, MAF, MAPK10, MARVELD2, MBD5, MBTD1, MBTPS2, MCAM, MCTS1, MEAK7, MED9, MFSD8, MGA, MMGT1, MMRN2, MPZL1, MRGPRX2, MRPL13, MRPL22, MRPL44, MRPS16, MS4A1, MSX2, MTHFR, MUC19, MYRIP, NAA50, NABP1, NAPB, NDST3, NDUFAF5, NECTIN1, NFE2L3, NLRP9, NOS1, NPM1, NR2C2, NRG2, NUDT21, NUF2, NUTM2D, OAS2, ORM1, PADI2, PALM3, PAPPA2, PARM1, PAX3, PBLD, PCDH19, PCSK1, PDE1C, PDLIM2, PFN2, PHF19, PHF20L1, PI15, PIK3C3, PIK3CB, PKNOX1, PKNOX2, PLA2G2C, PLA2R1, PLEKHA7, PLEKHS1, PLPP6, PLPPR5, PMEPA1, PNMA2, POLE4, POLH, POTED, POU2F1, PPP1R1C, PPP1R3G, PPP6C, PRDM6, PRELID2, PRMT2, PRMT6, PRMT9, PROX1, PSMD9, PTBP1, PTBP3, PTPRD, RAB30, RAB40A, RAB43, RAD1, RAD54B, RAPSN, RBPMS, RCN2, RDH8, RELL1, RERG, RETREG2, RGS17, RGS7BP, RMND5B, RNASEH1, RNF103-CHMP3, RNF11, RPL37, RPP25, RSAD1, SAMD9L, SANBR, SAP30BP, SCN2B, SDK2, SEC14L5, SEC16B, SEC22C, SELENOK, SELENOP, SELENOT, SELL, SEMA5A, SEPHS1, SEPTIN3, SERPINB2, SERPINH1, SERTM1, SF3A1, SFMBT1, SFT2D3, SHE, SHISA9, SHISAL1, SHROOM4, SHTN1, SLC18B1, SLC26A2, SLC28A3, SLC2A9, SLC30A7, SLC39A9, SLC67A2, SLC6A11, SLCO2B1, SLFN12, SMOC1, SNAP47, SNAPIN, SND1, SNRK, SNX1, SNX11, SOBP, SORD, SPOCK1, SPOCK2, SPRTN, SSR1, ST8SIA5, STAU2, STEAP2, STK10, STK38, STX2, STX6, SULT1B1, SV2C, SYNPR, SYPL2, TAF8, TAFA1, TCF21, TCF3, TEDDM1, TENM4, TENT5C, TET2, TFAP2B, TG, THADA, THAP2, TIMM22, TIMM50, TIMP4, TMC8, TMEM129, TMEM183A, TMEM215, TMOD3, TNFRSF10A, TNFSF10, TOMM6, TOR1A, TOR1B, TP53TG5, TP63, TRAF6, TRDN, TREM1, TRIM67, TRMT61B, TRNT1, TSLIG3B, TTC23, TTLL11, TTLL5, TTYH2, TYRO3, UBE2E3, UBE2I, UBE2Z, UBIAD1, UBXN7, UCHL5, USF3, VAMP3, VAV2, VAX1, VEZF1, VHLL, VPS4A, VSNL1, VWC2, WBP11, WIPF3, WNT8B, YAF2, ZBED4, ZBTB16, ZBTB33, ZC3H8, ZCCHC2, ZDHHC20, ZEB2, ZKSCAN4, ZNF17, ZNF223, ZNF230, ZNF256, ZNF281, ZNF283, ZNF337, ZNF354C, ZNF471, ZNF486, ZNF493, ZNF609, ZNF616, ZNF652, ZNF709, ZNF71, ZSCAN25

Column: mmc8.xlsx-Sheet1-Unnamed_22
Genes (532): AARD, ACE, ACSM2A, ACSM2B, ADAM28, ADAMTS2, ADARB1, ADGRD1, ADGRE2, AGMAT, AGTRAP, AK4, AKAP1, AKAP6, ALG12, ALS2, ANKRD42, ANKS1A, AP2A2, APTX, AQP7, ARHGAP20, ARHGAP28, ARHGAP31, ARHGEF38, ARID2, ASAH2, ASCL1, ASCL2, ATP23, ATP2B2, ATP5PB, ATXN7, AUTS2, AWAT2, B3GALT1, B3GALT6, B3GAT2, BAZ2A, BCAP29, BCLAF3, BEST3, BHMT, BICDL1, BID, BLOC1S5, BMP2, BPNT2, BSDC1, BTBD19, BTBD7, C11orf87, C1QTNF1, C1orf35, C2CD4C, C2orf68, C3orf38, C3orf70, C5orf47, C7orf25, C8orf34, C9orf40, C9orf78, CABP7, CACNG7, CALHM1, CALHM5, CAMK2A, CAMKV, CAMTA1, CARD14, CASP9, CCDC144A, CCDC6, CCN4, CD109, CD163, CD274, CD28, CD47, CD93, CDADC1, CDH23, CDH26, CDIN1, CDK12, CDKL1, CDS1, CENPL, CETN1, CFAP20DC, CFHR4, CHMP3, CIAO1, CIBAR1, CLDN22, CLEC12B, CLIC5, CLNK, CNTNAP5, COA4, COL24A1, COLEC10, COQ7, CORO1C, COX8C, CPLX3, CRYBG3, CSNK1G1, CSTB, CSTF2, CTCFL, CTNNA3, CTNNBIP1, CTRC, CTSO, CUL3, CX3CR1, CXCL14, CXCL9, CXorf38, CYP11B1, DCAF7, DCLK1, DCN, DDX10, DDX20, DECR1, DEFB107A, DEFB107B, DGCR6, DGKI, DHRS7, DIO2, DISC1, DLD, DLG2, DLGAP2, DLGAP3, DLX3, DNAJC11, DNAJC15, DPH6, DPT, DPY19L4, DRC2, DSCAM, DSG3, DUS4L-BCAP29, DZIP1L, EARS2, EBPL, EDDM3A, EDN1, EDRF1, EIF2B3, ELAVL3, EMB, ENOX2, ENTPD4, EPPIN, ERI1, ERICH3, ETFBKMT, ETV3, EXOC3, EXOSC3, EXOSC7, F2RL1, FAM168A, FAM177A1, FAM184B, FAM186B, FAM229B, FBXL16, FBXO44, FCN2, FGF10, FKRP, FKTN, FNBP1L, FRMD3, FRMD6, FSTL1, FSTL4, FUNDC2, GABRA4, GALNT15, GALR1, GANC, GATAD2B, GBP4, GCA, GCH1, GDI2, GFM1, GIMAP4, GLIPR1L2, GLUL, GMNC, GPAM, GPATCH11, GPM6A, GPR161, GPR180, GPR183, GPR39, GRAMD1C, GRIN2A, GRIN3A, GRM6, HCN3, HDGFL1, HEBP1, HEXIM1, HGFAC, HLA-DRB1, HMGCLL1, HMGN2, HMX1, HNRNPD, HOXA1, HOXA9, HOXB2, HOXB5, HPS3, HS3ST3A1, HSDL2, HSPA6, HTR5A, IBA57, IDE, IFFO2, IFNG, IFT54, IGDCC4, IGSF11, IL10, IL13RA1, ILDR2, IMPG1, IPO5, IRAK3, ISY1, ISY1-RAB43, ITGAM, IYD, JAKMIP2, JAM3, KATNIP, KCNB1, KCNK13, KCNN3, KCNQ3, KCNS2, KCTD16, KCTD5, KDM2B, KIDINS220, KIF6, KLHL18, KLHL42, KLK7, KLRC3, KMT2A, KRAS, KRTAP4-9, LAIR1, LCLAT1, LDB2, LEPROTL1, LETMD1, LIN9, LIPC, LIPN, LONP2, LRP6, LRRC39, LTO1, LYPLAL1, LYSET, M6PR, MAF, MAPK10, MARVELD2, MBD5, MBTD1, MBTPS2, MCAM, MCTS1, MEAK7, MED9, MFSD8, MGA, MMGT1, MMRN2, MPZL1, MRGPRX2, MRPL13, MRPL22, MRPL44, MRPS16, MS4A1, MSX2, MTHFR, MUC19, MYRIP, NAA50, NABP1, NAPB, NDST3, NDUFAF5, NECTIN1, NFE2L3, NLRP9, NOS1, NOX5, NPM1, NR2C2, NRG2, NUDT21, NUF2, NUTM2D, OAS2, ORM1, PADI2, PALM3, PAPPA2, PARM1, PAX3, PBLD, PCDH19, PCSK1, PDE1C, PDLIM2, PFN2, PHF19, PHF20L1, PI15, PIK3C3, PIK3CB, PKNOX1, PKNOX2, PLA2G2C, PLA2R1, PLEKHA7, PLEKHS1, PLPP6, PLPPR5, PMEPA1, PNMA2, POLE4, POLH, POTED, POU2F1, PPP1R1C, PPP1R3G, PPP6C, PRDM6, PRELID2, PRMT2, PRMT6, PRMT9, PROX1, PSMD9, PTBP1, PTBP3, PTPRD, RAB30, RAB40A, RAB43, RAD1, RAD54B, RAPSN, RBPMS, RCN2, RDH8, RELL1, RERG, RETREG2, RGS17, RGS7BP, RMND5B, RNASEH1, RNF103-CHMP3, RNF11, RPL37, RPP25, RSAD1, SAMD9L, SANBR, SAP30BP, SCN2B, SDK2, SEC14L5, SEC16B, SEC22C, SELENOK, SELENOP, SELENOT, SELL, SEMA5A, SEPHS1, SEPTIN3, SERPINB2, SERPINH1, SERTM1, SF3A1, SFMBT1, SFT2D3, SHE, SHISA9, SHISAL1, SHROOM4, SHTN1, SLC18B1, SLC26A2, SLC28A3, SLC2A9, SLC30A7, SLC39A9, SLC67A2, SLC6A11, SLCO2B1, SLFN12, SMOC1, SNAP47, SNAPIN, SND1, SNRK, SNX1, SNX11, SOBP, SORD, SPOCK1, SPOCK2, SPRTN, SSR1, ST8SIA5, STAU2, STEAP2, STK10, STK38, STX2, STX6, SULT1B1, SV2C, SYNPR, SYPL2, TAF8, TAFA1, TCF21, TCF3, TEDDM1, TENM4, TENT5C, TET2, TFAP2B, TG, THADA, THAP2, TIMM22, TIMM50, TIMP4, TMC8, TMEM129, TMEM183A, TMEM215, TMOD3, TNFRSF10A, TNFSF10, TOMM6, TOR1A, TOR1B, TP53TG5, TP63, TRAF6, TRDN, TREM1, TRIM67, TRMT61B, TRNT1, TSLIG3B, TTC23, TTLL11, TTLL5, TTYH2, TYRO3, UBE2E3, UBE2I, UBE2Z, UBIAD1, UBXN7, UCHL5, USF3, VAMP3, VAV2, VAX1, VEZF1, VHLL, VPS4A, VSNL1, VWC2, WBP11, WIPF3, WNT8B, YAF2, ZBED4, ZBTB16, ZBTB33, ZC3H8, ZCCHC2, ZDHHC20, ZEB2, ZKSCAN4, ZNF17, ZNF223, ZNF230, ZNF256, ZNF281, ZNF283, ZNF337, ZNF354C, ZNF471, ZNF486, ZNF493, ZNF609, ZNF616, ZNF652, ZNF709, ZNF71, ZSCAN25

Column: mmc8.xlsx-Sheet1-Unnamed_25
Genes (724): AASS, ABHD13, ABHD15, ACADSB, ACBD7, ACLY, ACOX1, ACSS3, ACTR10, ACVR1C, ADAM22, ADAMTSL3, ADIPOR2, AFDN, AFF2, AFF3, AFG2A, AGAP1, AGTPBP1, AHCY, AHR, AK6, AKAP11, AKAP19, AKIRIN1, AKR1C1, AKR1C2, ALCAM, ALG1, ANKRD13C, ANKRD28, ANKRD44, ANLN, ANOS1, ANP32E, ANXA7, AP1AR, AP1S2, AP1S3, AP5M1, APBB2, APBB3, APLF, APPL1, ARFGEF1, ARHGAP29, ARHGAP32, ARHGAP35, ARHGEF39, ARHGEF40, ARID4A, ARL14EP, ARL4A, ARL5B, ARPP19, ARRDC4, ASB7, ASCC3, ASH1L, ASNSD1, ATE1, ATF6, ATL2, ATP2A1, ATP2B4, ATRNL1, B3GNT5, B4GALT4, BACH1, BAG4, BAZ2B, BCAT1, BCL2, BCL2L13, BDP1, BEST1, BHLHE41, BLTP3B, BNIP2, BRMS1L, BTAF1, BTBD1, BTG1, C18orf21, C18orf54, C1GALT1, CA8, CACUL1, CALCOCO2, CANT1, CAPRIN1, CARF, CARM1, CASD1, CASP10, CBL, CBS, CCDC32, CCDC43, CCDC50, CCDC59, CCDC77, CCPG1, CCSER2, CDC14B, CDC42EP4, CDCA7, CDK13, CDK17, CDK19, CDK2, CDON, CENPP, CEP104, CERS4, CFAP97, CHD6, CHM, CHP1, CIMIP5, CITED2, CLIP4, CLN8, CLOCK, CMBL, CNKSR2, CNOT6, CNOT6L, COBLL1, COL4A4, COLGALT2, COMMD2, COPA, COPS2, COPS3, CPAP, CPE, CPEB3, CPVL, CRBN, CSDE1, CSE1L, CSNK1A1, CSTF1, CSTF3, CTBP2, DCTN4, DCUN1D1, DDHD2, DDI2, DDIT4L, DDX31, DDX46, DERL1, DESI1, DESI2, DFFB, DGCR2, DGKD, DGKH, DIDO1, DIS3, DNAAF10, DNAJA2, DNAJB4, DNAJC3, DNM3, DOCK6, DOCK7, DSC3, DUSP19, DYM, DYNC2LI1, E2F7, EDA2R, EEF1A1, EEF2K, EFR3A, EI24, EIF5, ELAPOR2, ELF2, ELF3, ELL2, ELMOD2, ELP4, ENAH, ENTPD7, EPB41L5, ERBB4, ERBIN, ERCC6L, ERLIN1, ERMP1, ERO1A, ERO1B, ETV6, EXPH5, F11R, FAM135A, FAM204A, FAM227A, FANCA, FANCD2, FBN1, FBXL3, FBXO45, FBXO9, FDX1, FEM1B, FERMT2, FERMT3, FHIP2A, FLVCR1, FNBP1, FNDC3A, FNIP1, FRZB, FYTTD1, FZD4, FZD7, GAB1, GALNT5, GCFC2, GCLC, GCLM, GCNT2, GDPGP1, GINS1, GINS2, GNL3L, GOSR1, GOSR2, GPR75, GRB10, GRIA4, GSTCD, GTF3C2, GVQW3, GXYLT1, H2BC11, HACD2, HCFC2, HDAC8, HDDC2, HEPHL1, HERPUD2, HIF1A, HIPK3, HIVEP1, HIVEP2, HLF, HMGA2, HNRNPA3, HNRNPLL, HNRNPU, HOOK3, HOXD4, HPX, HRK, HSPA1B, HSPA2, HSPA4L, HUNK, HUS1, ID4, IFI44L, IFT38, IFT74, IKBIP, ILF3, IMPACT, IMPG2, INSIG1, IRF2BP2, ISG20L2, ITFG1, ITGB1, ITGB6, ITPR1, JOSD1, JUN, KCMF1, KCTD9, KDM3A, KDM7A, KIAA0753, KIAA1143, KIAA1958, KIF1A, KLF9, KLHDC3, KLHL14, KLHL28, KLHL29, KLHL7, KNL1, LATS1, LCORL, LEPROT, LGALS8, LGR4, LHFPL2, LHX9, LIPG, LIX1, LLPH, LNPEP, LPAR2, LPCAT2, LPP, LRIG3, LRP8, LSAMP, LSG1, LYPLA1, LYRM2, LYRM7, MAP1B, MAP1LC3B, MAP2K6, MAPK1, MAPK14, MAPK6, MEAF6, MEIOC, MEIS1, METTL14, METTL16, METTL22, MEX3C, MFF, MFHAS1, MFN1, MIB1, MID1, MID2, MIER1, MIGA1, MKLN1, MLH1, MMADHC, MOB1B, MON2, MOXD1, MTARC1, MTHFD2, MTURN, MYBL1, MYLIP, MYO10, MYO5A, MZT1, NALCN, NAMPT, NBEA, NBEAL1, NCALD, NCAM2, NCK1, NCOR1, NCR3LG1, NDUFV3, NEBL, NECTIN3, NEK9, NEMP1, NHSL1, NIPAL1, NIT1, NKAP, NNT, NOA1, NOC3L, NOL9, NOVA1, NR3C1, NRG1, NRIP3, OCLN, OCRL, ODF2L, OPHN1, ORC1, OSBPL6, OSBPL8, OSTM1, PABPC1, PAIP1, PAK2, PAK3, PALLD, PALM2AKAP2, PANK3, PAPOLA, PAPSS2, PATJ, PCBD2, PCDH10, PCGF3, PCGF5, PCNA, PCNX1, PCSK9, PDE3B, PDE6B, PDHX, PDK2, PDLIM3, PDS5A, PDS5B, PDSS2, PEDS1, PEX13, PEX2, PGK1, PGR, PGRMC2, PHC3, PHF14, PHTF2, PIK3C2A, PIK3CA, PLA2G12A, PLAT, PLCE1, PLCG2, PLEKHA2, PLEKHG5, PLGRKT, PLRG1, PMAIP1, PNP, POFUT3, POLI, POPDC1, PPFIBP1, PPHLN1, PPIL4, PPM1A, PPM1H, PPM1K, PPP1CB, PPP1R15B, PPP1R9A, PPP4R4, PRDM2, PRICKLE1, PRIM1, PRKAA2, PRKAB1, PRNP, PRPF40A, PRRC1, PRTG, PTGER3, PTK2B, PTPRB, R3HDM4, RAB21, RAB27B, RAN, RASA3, RASEF, RASGEF1B, RBAK, RBM12, RBM24, RBM27, RBM28, RBM43, RBM4B, RBMXL1, RCC1, RCHY1, RCOR3, REST, REV3L, RFWD3, RIOX2, RIT1, RMP64, RNF125, RNF14, RNF2, RO60, ROBO1, ROR1, RPAP3, RPF2, RPL32, RPL37A, RPP40, RPS6KB1, RRM1, RSF1, RTRAF, RUNX1T1, SACK1B, SAMTOR, SATB1, SCARB2, SDK1, SEMA3A, SEMA3D, SERBP1, SERPINB8, SGMS2, SH3GLB1, SHCBP1, SHOC2, SIM1, SIRAL2, SKIL, SKP2, SLC12A2, SLC12A8, SLC25A33, SLC25A36, SLC25A43, SLC2A13, SLC35F1, SLC35F6, SLC39A10, SLC4A10, SLC4A4, SLC4A8, SLC6A15, SLC6A20, SLC7A11, SLC7A2, SLCO5A1, SLFN5, SLIRP, SLMAP, SMARCA5, SMCHD1, SMIM14, SMIM8, SMURF2, SNX16, SNX30, SOCS6, SORL1, SP110, SPAG9, SPCS3, SPECC1, SPRED1, SPRY4, SPTLC1, SPTY2D1, SREK1, SRP9, SRSF1, SRSF6, SSBP2, SSR3, ST8SIA4, STAM2, STK17A, STK24, STK32A, STOM, STX5, STXBP4, SUPT7L, SYNCRIP, SYNE1, SYNJ2, SYNJ2BP, SYNM, TAB3, TAF1B, TAF9B, TARDBP, TBC1D1, TBC1D19, TBC1D22B, TBC1D4, TBC1D9, TBL1XR1, TBPL1, TCEANC2, TENT4B, TENT5A, TFDP2, TGIF1, TIFA, TLR2, TMCC3, TMED7, TMEM154, TMEM167A, TMEM168, TMEM170B, TMEM231, TMEM237, TMEM248, TMEM33, TMEM38B, TMEM65, TMTC1, TMTC3, TMX3, TNFRSF10B, TNFSF15, TNIK, TNKS, TNS1, TP73, TPCN1, TPK1, TPM3, TRAM1, TRAPPC13, TRAPPC2B, TRDMT1, TRIM24, TRIM36, TRIM38, TRIQK, TRMT10A, TSC1, TSC22D2, TSPAN2, TSPAN3, TSPYL1, TSTD2, TTBK2, TTC39B, TTC39C, TTF2, TTLL12, TUBD1, TUT4, TWF1, TXNL1, UBE2D3, UBE2K, UBE3B, UFL1, UFM1, UHMK1, UNKL, USP1, USP14, USP25, USP37, USP47, USP9X, UVRAG, VANGL1, VEZT, VLDLR, VPS37A, VPS8, WDR55, WDR70, WSB1, XPNPEP3, XRN1, XTBD1, YAP1, YME1L1, YOD1, ZBTB10, ZBTB18, ZBTB43, ZBTB7A, ZCCHC14, ZCCHC7, ZFAND6, ZFHX3, ZFP37, ZFP91, ZIC5, ZMYM2, ZMYM3, ZMYM6, ZNF107, ZNF134, ZNF148, ZNF211, ZNF234, ZNF275, ZNF28, ZNF326, ZNF331, ZNF37A, ZNF431, ZNF440, ZNF451, ZNF460, ZNF496, ZNF516, ZNF529, ZNF551, ZNF552, ZNF555, ZNF587B, ZNF589, ZNF592, ZNF594, ZNF598, ZNF611, ZNF615, ZNF664, ZNF680, ZNF695, ZNF726, ZNF730, ZNF766, ZNF778, ZNF780B, ZNF83, ZNRF3, ZPR1, ZSCAN12, ZSCAN2, ZSWIM5, ZWINT, ZXDA, ZXDC

Column: mmc8.xlsx-Sheet1-Unnamed_26
Genes (726): AASS, ABHD13, ABHD15, ACADSB, ACBD7, ACLY, ACOX1, ACSS3, ACTR10, ACVR1C, ADAM22, ADAMTSL3, ADIPOR2, AFDN, AFF2, AFF3, AFG2A, AGAP1, AGTPBP1, AHCY, AHR, AK6, AKAP11, AKAP19, AKIRIN1, AKR1C1, AKR1C2, ALCAM, ALG1, ANKRD13C, ANKRD28, ANKRD44, ANLN, ANOS1, ANP32E, ANXA7, AP1AR, AP1S2, AP1S3, AP5M1, APBB2, APBB3, APLF, APPL1, ARFGEF1, ARHGAP29, ARHGAP32, ARHGAP35, ARHGEF39, ARHGEF40, ARID4A, ARL14EP, ARL4A, ARL5B, ARPP19, ARRDC4, ASB7, ASCC3, ASH1L, ASNSD1, ATE1, ATF6, ATL2, ATP2A1, ATP2B4, ATRNL1, B3GNT5, B4GALT4, BACH1, BAG4, BAZ2B, BCAT1, BCL2, BCL2L13, BDP1, BEST1, BHLHE41, BLTP3B, BNIP2, BRMS1L, BTAF1, BTBD1, BTG1, C18orf21, C18orf54, C1GALT1, CA8, CACUL1, CALCOCO2, CANT1, CAPRIN1, CARF, CARM1, CASD1, CASP10, CBL, CBS, CCDC32, CCDC43, CCDC50, CCDC59, CCDC77, CCPG1, CCSER2, CDC14B, CDC42EP4, CDCA7, CDK13, CDK17, CDK19, CDK2, CDON, CENPP, CEP104, CERS4, CFAP97, CHD6, CHM, CHP1, CIMIP5, CITED2, CLIP4, CLN8, CLOCK, CMBL, CNKSR2, CNOT6, CNOT6L, COBLL1, COL4A4, COLGALT2, COMMD2, COPA, COPS2, COPS3, CPAP, CPE, CPEB3, CPVL, CRBN, CSDE1, CSE1L, CSNK1A1, CSTF1, CSTF3, CTBP2, DCTN4, DCUN1D1, DDHD2, DDI2, DDIT4L, DDX31, DDX46, DERL1, DESI1, DESI2, DFFB, DGCR2, DGKD, DGKH, DIDO1, DIS3, DNAAF10, DNAJA2, DNAJB4, DNAJC3, DNM3, DOCK6, DOCK7, DSC3, DUSP19, DYM, DYNC2LI1, E2F7, EDA2R, EEF1A1, EEF2K, EFR3A, EI24, EIF5, ELAPOR2, ELF2, ELF3, ELL2, ELMOD2, ELP4, ENAH, ENTPD7, EPB41L5, ERBB4, ERBIN, ERCC6L, ERLIN1, ERMP1, ERO1A, ERO1B, ETV6, EXPH5, F11R, FAM135A, FAM204A, FAM227A, FANCA, FANCD2, FBN1, FBXL3, FBXO45, FBXO9, FDX1, FEM1B, FERMT2, FERMT3, FHIP2A, FLVCR1, FNBP1, FNDC3A, FNIP1, FRZB, FYTTD1, FZD4, FZD7, GAB1, GALNT5, GCFC2, GCLC, GCLM, GCNT2, GDPGP1, GINS1, GINS2, GNL3L, GOSR1, GOSR2, GPR75, GRB10, GRIA4, GSTCD, GTF3C2, GVQW3, GXYLT1, H2BC11, HACD2, HCFC2, HDAC8, HDDC2, HEPHL1, HERPUD2, HIF1A, HIPK3, HIVEP1, HIVEP2, HLF, HMGA2, HNRNPA3, HNRNPLL, HNRNPU, HOMEZ, HOOK3, HOXD4, HPX, HRK, HSPA1B, HSPA2, HSPA4L, HUNK, HUS1, ID4, IFI44L, IFT38, IFT74, IKBIP, ILF3, IMPACT, IMPG2, INSIG1, IRF2BP2, ISG20L2, ITFG1, ITGB1, ITGB6, ITPR1, JOSD1, JUN, KCMF1, KCTD9, KDM3A, KDM7A, KIAA0753, KIAA1143, KIAA1958, KIF1A, KLF9, KLHDC3, KLHL14, KLHL28, KLHL29, KLHL7, KNL1, LATS1, LCORL, LEPROT, LGALS8, LGR4, LHFPL2, LHX9, LIPG, LIX1, LLPH, LNPEP, LPAR2, LPCAT2, LPP, LRIG3, LRP8, LSAMP, LSG1, LYPLA1, LYRM2, LYRM7, MAP1B, MAP1LC3B, MAP2K6, MAPK1, MAPK14, MAPK6, MEAF6, MEIOC, MEIS1, METTL14, METTL16, METTL22, MEX3C, MFF, MFHAS1, MFN1, MIB1, MID1, MID2, MIER1, MIGA1, MKLN1, MLH1, MMADHC, MOB1B, MON2, MOXD1, MTARC1, MTHFD2, MTURN, MYBL1, MYLIP, MYO10, MYO5A, MZT1, NALCN, NAMPT, NBEA, NBEAL1, NCALD, NCAM2, NCK1, NCOR1, NCR3LG1, NDUFV3, NEBL, NECTIN3, NEK9, NEMP1, NHSL1, NIPAL1, NIT1, NKAP, NNT, NOA1, NOC3L, NOL9, NOVA1, NR3C1, NRG1, NRIP3, OCLN, OCRL, ODF2L, OPHN1, ORC1, OSBPL6, OSBPL8, OSTM1, PABPC1, PAIP1, PAK2, PAK3, PALLD, PALM2AKAP2, PANK3, PAPOLA, PAPSS2, PATJ, PCBD2, PCDH10, PCGF3, PCGF5, PCNA, PCNX1, PCSK9, PDE3B, PDE6B, PDHX, PDK2, PDLIM3, PDS5A, PDS5B, PDSS2, PEDS1, PEX13, PEX2, PGK1, PGR, PGRMC2, PHC3, PHF14, PHTF2, PIK3C2A, PIK3CA, PLA2G12A, PLAT, PLCE1, PLCG2, PLEKHA2, PLEKHG5, PLGRKT, PLRG1, PMAIP1, PNP, POFUT3, POLI, POPDC1, PPFIBP1, PPHLN1, PPIL4, PPM1A, PPM1H, PPM1K, PPP1CB, PPP1R15B, PPP1R9A, PPP4R4, PRDM2, PRICKLE1, PRIM1, PRKAA2, PRKAB1, PRNP, PRPF40A, PRRC1, PRTG, PTGER3, PTK2B, PTPRB, R3HDM4, RAB21, RAB27B, RAN, RASA3, RASEF, RASGEF1B, RBAK, RBM12, RBM24, RBM27, RBM28, RBM43, RBM4B, RBMXL1, RCC1, RCHY1, RCOR3, REST, REV3L, RFWD3, RIOX2, RIT1, RMP64, RNF125, RNF14, RNF2, RO60, ROBO1, ROR1, RPAP3, RPF2, RPL32, RPL37A, RPP40, RPS6KB1, RRM1, RSF1, RTRAF, RUNX1T1, SACK1B, SAMTOR, SATB1, SCARB2, SDK1, SEMA3A, SEMA3D, SERBP1, SERPINB8, SGMS2, SH3GLB1, SHCBP1, SHOC2, SIM1, SIRAL2, SKIL, SKP2, SLC12A2, SLC12A8, SLC25A33, SLC25A36, SLC25A43, SLC2A13, SLC35F1, SLC35F6, SLC39A10, SLC4A10, SLC4A4, SLC4A8, SLC6A15, SLC6A20, SLC7A11, SLC7A2, SLCO5A1, SLFN5, SLIRP, SLMAP, SMARCA5, SMCHD1, SMIM14, SMIM8, SMURF2, SNX16, SNX30, SOCS6, SORL1, SP110, SPAG9, SPCS3, SPECC1, SPRED1, SPRY4, SPTLC1, SPTY2D1, SREK1, SRP9, SRSF1, SRSF6, SSBP2, SSR3, ST8SIA4, STAM2, STK17A, STK24, STK32A, STOM, STX5, STXBP4, SUPT7L, SYNCRIP, SYNE1, SYNJ2, SYNJ2BP, SYNM, TAB3, TAF1B, TAF9B, TARDBP, TBC1D1, TBC1D19, TBC1D22B, TBC1D4, TBC1D9, TBL1XR1, TBPL1, TCEANC2, TENT4B, TENT5A, TFDP2, TGIF1, TIFA, TLR2, TMCC3, TMED7, TMEM154, TMEM167A, TMEM168, TMEM170B, TMEM231, TMEM237, TMEM248, TMEM33, TMEM38B, TMEM65, TMTC1, TMTC3, TMX3, TNFRSF10B, TNFSF15, TNIK, TNKS, TNS1, TP73, TPCN1, TPK1, TPM3, TRAM1, TRAPPC13, TRAPPC2B, TRDMT1, TRIM24, TRIM36, TRIM38, TRIQK, TRMT10A, TSC1, TSC22D2, TSPAN2, TSPAN3, TSPYL1, TSTD2, TTBK2, TTC39B, TTC39C, TTF2, TTLL12, TUBD1, TUT4, TWF1, TXNL1, UBE2D3, UBE2K, UBE3B, UFL1, UFM1, UHMK1, UNKL, USP1, USP14, USP25, USP37, USP47, USP9X, UVRAG, VANGL1, VEZT, VLDLR, VPS37A, VPS8, WDR55, WDR70, WSB1, XPNPEP3, XRN1, XTBD1, YAP1, YME1L1, YOD1, ZBTB10, ZBTB18, ZBTB43, ZBTB7A, ZCCHC14, ZCCHC7, ZFAND6, ZFHX3, ZFP37, ZFP91, ZIC5, ZMYM2, ZMYM3, ZMYM6, ZNF107, ZNF117, ZNF134, ZNF148, ZNF211, ZNF234, ZNF275, ZNF28, ZNF326, ZNF331, ZNF37A, ZNF431, ZNF440, ZNF451, ZNF460, ZNF496, ZNF516, ZNF529, ZNF551, ZNF552, ZNF555, ZNF587B, ZNF589, ZNF592, ZNF594, ZNF598, ZNF611, ZNF615, ZNF664, ZNF680, ZNF695, ZNF726, ZNF730, ZNF766, ZNF778, ZNF780B, ZNF83, ZNRF3, ZPR1, ZSCAN12, ZSCAN2, ZSWIM5, ZWINT, ZXDA, ZXDC

Column: mmc8.xlsx-Sheet1-Unnamed_29; mmc8.xlsx-Sheet1-Unnamed_30
Genes (480): ABAT, ABCG8, ABI2, ACAA2, ACER2, ACKR2, ACOT2, ADAM23, ADAMTS5, ADARB2, ADCYAP1R1, AGO3, AJAP1, ALG10B, ALPK3, AMER2, AMMECR1, ANGPT4, ANKH, ANTXR2, AP4S1, APH1B, ARHGEF12, ARHGEF15, ARMC8, ARSK, ASCC1, ASH2L, ASTN2, ASXL2, ATF7, ATL3, ATP13A4, ATP6V0A2, ATP6V1C1, ATP8B4, B3GALT5, BAMBI, BCLAF1, BKGD, BMP8A, BMPR1A, BNC2, BRD3, BRD7, BSDC1, BTLA, C11orf58, C3orf38, CAB39L, CADM1, CALML4, CALN1, CAPZA1, CCDC38, CCNG2, CD84, CDC73, CDH11, CDK6, CDPF1, CFLAR, CIITA, CILK1, CLEC5A, CLSTN2, CLVS2, CMSS1, CMTM6, CNKSR3, CNTLN, CNTN1, COL8A1, CORO2B, COX15, CSRNP3, CTCF, CTNNA3, CTSV, CUL4B, CUX1, CYB5D1, CYP20A1, CYP7B1, DBT, DCBLD2, DCPH1, DCTN6, DENR, DISC1, DOCK5, DPPA3, DTHD1, DTX3L, ECHDC3, EFCAB10, EHD3, ELAVL1, ELK1, EMC7, EMC8, EML5, EMSY, EP400, EPHX2, EVI5, FAM110B, FAM131B, FAM219B, FAXC, FBLN7, FBXL7, FBXW2, FCRL4, FECH, FHL5, FIBCD1, FKBP15, FKBP5, FLT1, FMNL3, FPR1, FTO, FUT4, FYCO1, GABBR1, GABPB2, GABRB1, GABRB2, GAD2, GADL1, GAS7, GATA6, GCNT4, GCOM1, GCSH, GDAP1L1, GDE1, GIT2, GLRX3, GLYAT, GNPDA2, GOLGA7B, GPALPP1, GPATCH2L, GPC4, GPD2, GPLD1, GPM6B, GPR137C, GPR26, GREM2, GRIK3, GRK4, GTF2H2C, HACD4, HAPLN1, HCN1, HEBP2, HECW1, HFE, HHIP, HINT1, HNF4A, HNMT, HNRNPA0, HOATZ, HPCAL4, HPSE, HRH4, HSD11B1, HSD17B12, HTR4, ICOSLG, IL17RB, IL1RAPL1, IMP4, INO80, INPP5A, INSYN2B, INTU, IPO9, IRAK1BP1, ITGA9, ITGB8, ITPK1, ITPR2, ITSN1, JHY, KCNA1, KCNJ6, KCNMA1, KCNMB3, KCNS1, KCTD13, KDM5A, KIAA1328, KLF10, KLF6, KLF8, KLHL3, KLHL30, LARP4B, LCP2, LMBR1, LPGAT1, LRRC19, LRRC2, LRRC55, LRRK2, LYN, MAG, MAGEB10, MAGI3, MAML2, MAN1A2, MAP3K13, MAP4K4, MAVS, MBL2, MBOAT2, MCIDAS, MED28, MED7, METTL24, MFAP3L, MICA, MORN4, MPLKIP, MPZL3, MRPL19, MRPL3, MRPS14, MRRF, MRTFB, MSH3, MTHFS, MTMR8, MTR, MTUS1, MYH9, MYLK, MYLK3, MYO6, MYPN, NCMAP, NDUFB5, NDUFS1, NEGR1, NFAM1, NFYA, NIPA1, NIPSNAP3B, NMUR1, NOL10, NOVA2, NPLOC4, NSD2, NSUN4, NT5C1A, NUDCD2, NUP205, NUP42, ONECUT1, OPRM1, PAQR3, PARP2, PAX5, PBX2, PCDH11Y, PCDH20, PCK1, PCP4L1, PDE12, PDHA1, PDLIM5, PDPR, PEX26, PEX5L, PF4, PHAX, PHF13, PHIP, PHYHIPL, PIGP, PIK3CG, PITPNC1, PKHD1, PLAAT3, PLEKHA1, PLXNA2, PML, POLM, POU2F2, PPARGC1B, PRDX6, PREX1, PROSER3, PRPF38B, PRR11, PRRG1, PRRG3, PRSS16, PTCD2, PTCHD4, PTGDR, PTGR3, PTPRS, QSOX1, QSOX2, RAB30, RAB3C, RAB3D, RABGAP1L, RABIF, RAD51C, RAP2B, RBM33, RBM7, RBMS2, RDH13, RGS4, RIF1, RNF130, RNF20, RNF38, RPL28, RPL37, RPP14, RPP30, RPRD1B, RPS29, RWDD2B, S1PR1, SACK1F, SAMD12, SAMD3, SAXO2, SAXO6, SBNO1, SCIMP, SCN3B, SCRN3, SCUBE3, SEC14L4, SEPTIN3, SEPTIN7, SETD9, SFTPA1, SH3RF3, SHANK2, SHC3, SHISA6, SHPK, SLC12A5, SLC1A2, SLC22A2, SLC24A2, SLC25A15, SLC30A6, SLC35E1, SLC35G1, SLC44A1, SLC6A8, SLC7A14, SLC8A1, SLITRK3, SMIM17, SMTNL2, SMU1, SNAP25, SNX29, SOX11, SP8, SPATA13, SPATA17, SPATS2, SPRED3, ST20-MTHFS, ST6GAL2, ST8SIA1, ST8SIA2, ST8SIA3, STAMBPL1, STEAP2, STK35, STOML1, STOX2, STX7, STYX, SULF2, SUSD1, SYNPO2, TACR1, TBX15, TCAF2, TCP10L, TESMIN, TFRC, THRA, TLN2, TLR4, TMEM132D, TMEM140, TMEM178B, TMEM185B, TMEM242, TMEM43, TMEM44, TMPPE, TNFRSF10C, TNFRSF11A, TNS4, TOGARAM2, TRAF1, TRAF3, TRAF3IP2, TRIP4, TRMT9B, TRPS1, TSPAN11, TSPYL5, TTC14, TTC4, TTL, UBE2W, UGGT1, UNC5C, URB1, USF3, USH2A, USP6NL, VAPB, VGLL3, VPS35, VTCN1, WNT2B, WNT3, WNT9B, WWP2, XCR1, YIPF4, ZBTB25, ZBTB37, ZDHHC14, ZDHHC15, ZEB2, ZFTRAF1, ZNF169, ZNF20, ZNF225, ZNF233, ZNF256, ZNF264, ZNF280D, ZNF324, ZNF324B, ZNF35, ZNF417, ZNF445, ZNF510, ZNF514, ZNF556, ZNF557, ZNF559, ZNF578, ZNF584, ZNF613, ZNF618, ZNF677, ZNF70, ZNF704, ZNF737, ZNF738, ZNF740, ZNF746, ZNF749, ZNF772, ZNF780A, ZNF831

Column: mmc8.xlsx-Sheet1-Unnamed_33
Genes (797): A1CF, ABCB10, ABCB7, ABCC9, ABCF1, ABCG2, ABRAXAS1, ACAT1, ACER3, ACOT11, ADAMTS19, ADGRL2, ADGRL3, ADPGK, AFG1L, AGGF1, AGPAT4, AICDA, AKAP6, AKT3, ALDH5A1, ALKAL2, ALS2, ALX1, AMD1, AMER3, ANAPC1, ANGEL2, ANGPT2, ANGPTL3, ANKRD45, ANKRD6, ANTXR1, AP4E1, AP4S1, APOL6, AQR, ARHGAP36, ARHGEF26, ARHGEF33, ARID1B, ARL10, ARL11, ARL3, ARL5A, ARPIN, ART4, ASPHD2, ATF7IP, ATIC, ATP10B, ATP5MF-PTCD1, ATP8A2, B3GLCT, BACE2, BAK1, BCAS4, BCKDHB, BCL11A, BLCAP, BLOC1S3, BLOC1S4, BMERB1, BMP3, BMX, BZW1, C16orf54, C1orf116, C4orf17, C6orf120, CA10, CA5B, CA6, CABLES1, CACNA1B, CAMK4, CAND1, CARNMT1, CBX1, CCDC125, CCDC141, CCDC171, CCDC40, CCDC68, CCL28, CCR4, CCR7, CCSAP, CD180, CD302, CD69, CD84, CDC5L, CDH7, CDH8, CDNF, CDX4, CENPC, CENPK, CENPN, CEP41, CEP57L1, CEP76, CEP97, CERKL, CETN3, CFAP20DC, CHIC1, CHL1, CHRM2, CHST11, CHST7, CHSY3, CINP, CISD2, CLCC1, CLCN4, CLEC12B, CLNS1A, CLU, CMC1, CMIP, CMPK1, CNNM2, CNPY1, CNTNAP3, CNTRL, COA5, COBL, COL6A6, COX18, COX4I1, CP, CR1, CRB1, CREB1, CRIPT, CTTNBP2NL, CUL4A, CXADR, CYP26A1, CYP3A5, CYP8B1, CYTIP, DAP, DAPK1, DBX2, DCBLD1, DCLK1, DCUN1D5, DDHD1, DDN, DDX17, DDX19A, DMD, DNAAF2, DNAI4, DNAJC24, DNTTIP2, DOCK9, DONSON, DPH3, DPM1, DPP10, DPY19L3, DRAXIN, DTWD2, DUSP2, DZIP1, EBNA1BP2, EDARADD, EDNRB, EFCAB6, EIF2AK1, EIF2S1, EIF5A2, ELAVL2, ELK4, EMC2, ENPP5, ENTPD5, EPB41L4A, EPM2A, ERC2, ERGIC1, ESF1, ESRP2, ETV3, EXD2, FAM151B, FAM161A, FAM162B, FAM199X, FAM216B, FAM234B, FAM9C, FANCB, FANCF, FBXL14, FBXO21, FBXO33, FBXO48, FBXW8, FCAR, FCRL1, FEM1C, FER, FEZF2, FGD4, FGF12, FGF5, FGF7, FIGN, FILIP1, FKBP5, FLRT2, FLT3, FOXO1, FREM2, FRMPD4, FSD2, FSTL5, FUT9, FZD8, G6PC2, GABARAP, GABRA2, GABRE, GABRG1, GARNL3, GATAD2A, GBP1, GBP6, GCNT1, GCSAM, GEM, GEMIN8, GFRA1, GID8, GIPR, GK, GLI3, GLIS2, GLP2R, GLYATL3, GNB1, GNG2, GNPDA2, GOLGA1, GPR12, GPR158, GPR63, GPR82, GPRASP3, GPRIN3, GPSM2, GPX8, GRAMD2A, GRID1, GRSF1, GSPT1, GTF2A1, GTF2H2, GYPA, H2BC8, HACD1, HASPIN, HAUS2, HAUS3, HAUS6, HDX, HECTD2, HECW2, HHIP, HIKESHI, HIPK2, HMGB2, HMGXB4, HS2ST1, HS3ST3B1, HYCC1, HYCC2, HYKK, IAH1, IFTAP, IGF1, IHO1, IKZF1, IL13RA1, IL22RA2, IL36RN, IL6R, INO80D, INSIG2, INTS2, IPPK, IRF1, IRS4, IRX2, ISCA1, ISCA2, ITGB5, ITIH2, IYD, KALRN, KANK1, KANSL1, KBTBD7, KCNE3, KCNG3, KCNH1, KCNH5, KCNJ3, KCNMA1, KCTD10, KCTD12, KDM4D, KHDC4, KIAA0232, KIAA0408, KIAA0586, KIAA1210, KIAA1586, KLF2, KLF7, KLHL31, KLHL4, KLHL6, KMT2E, KPNA3, LACTB, LANCL3, LARP4, LAX1, LDB3, LEPR, LIN7A, LRCH3, LRMDA, LRRC25, LRRC28, LRRC32, LRRC40, LRRC7, LRRK1, LRRTM3, LSM1, LSM11, LSM8, LY75-CD302, LYVE1, LZIC, MACROD2, MACROH2A1, MAGI2, MAGI3, MAGT1, MANEA, MAP7D2, MAP9, MARCHF11, MATR3, MCC, MCF2L, MCMDC2, MEGF10, MEGF9, MEI4, MET, MFSD6, MIEF1, MIPOL1, MLIP, MLLT3, MLXIPL, MOB3B, MOCS2, MOCS3, MPPE1, MPRIP, MPV17L, MRM2, MRM3, MRPL30, MRS2, MSH6, MSRB2, MTF2, MTPN, MTRF1L, MUC15, MYT1L, NAA15, NAAA, NAALAD2, NDNF, NDUFB9, NDUFC2, NECAB1, NECAP2, NEK2, NEUROD4, NEXN, NFATC2, NFATC3, NFIB, NHLH1, NHLRC2, NKAIN3, NMUR2, NOS1, NPAP1, NPAS3, NPHP1, NPNT, NPR3, NPTX2, NR2C1, NRP1, NRXN3, NSD2, NSUN5, NTRK2, NUBPL, NUDT10, NUDT13, NUDT16, NUDT5, NUDT7, NUFIP2, NUP35, NUP37, NUS1, OGFOD1, OLFM2, OLFM3, OLR1, ONECUT3, OPA3, OPCML, OR2H1, OSMR, OTC, P2RY13, PABIR1, PAIP2B, PALM2AKAP2, PALS2, PAPPA, PARP15, PARP9, PARVG, PAX7, PCDH17, PCDH7, PDCD2, PDCL, PDE5A, PDGFRA, PDLIM5, PELP1, PERP, PEX7, PFKM, PGAP1, PHACTR2, PHF12, PHF20L1, PIAS2, PIGK, PIK3C3, PIWIL3, PKD1L2, PLAG1, PLD5, PLEKHA8, PLEKHG2, PLG, PLGLB1, PLGLB2, PLPPR4, POLR1B, POU3F1, POU3F2, POU3F3, POU6F2, PPIP5K2, PPM1D, PPP1R3D, PPP2R3A, PPP2R5C, PPP6R3, PRDM16, PRDM5, PRKAR2A, PRKAR2B, PRKD3, PRKX, PROK2, PRPS2, PRRX1, PRSS12, PRUNE2, PRXL2A, PSD3, PSG9, PTBP2, PTCD1, PTCH1, PTER, PTGER2, PTGS2, PTK7, PTRH2, PUM2, PURB, PURG, PUS10, PXN, QTMAN, RAB11A, RAB11B, RAB13, RAB1A, RAB22A, RAB23, RAB27A, RAB4A, RAC1, RAD50, RAD51D, RAF1, RALB, RALBP1, RALGAPA2, RANBP2, RANBP3L, RANGRF, RAP1A, RAPGEF6, RASA4, RBL1, RBM23, RBM46, RBPJ, RBPMS, RDH10, REL, REPS2, RFTN2, RGP1, RIMBP2, RIMS2, RIPK4, RNASEH2B, RNASEL, RNF112, RNF170, RNF217, RNGTT, RNPEPL1, RORB, RPH3A, RPL23, RPS6KA4, RRP15, RSBN1, RSBN1L, RTN4RL1, RUBCN, SAMD12, SAP30L, SAXO6, SCAF11, SCN2A, SCN9A, SCRG1, SEC62, SEMA4D, SEPTIN2, SERPINB9, SERPING1, SESTD1, SETD1A, SF3B6, SFTPA2, SFXN1, SGCB, SGCD, SH3BGRL2, SH3BP5, SHANK2, SHH, SKAP2, SLC10A7, SLC16A6, SLC1A1, SLC25A16, SLC25A32, SLC25A4, SLC28A1, SLC2A4RG, SLC30A10, SLC30A4, SLC30A8, SLC33A1, SLC35A3, SLC35C1, SLC46A2, SLC5A12, SLC5A7, SLC6A4, SLC71A1, SLC9A2, SLCO1B3, SLF1, SLF2, SLFN13, SLX4IP, SMAD5, SMARCE1, SMIM12, SMIM15, SMLR1, SMNDC1, SMS, SNAP23, SNRPB2, SNTB2, SNX27, SNX6, SORCS2, SOWAHC, SPATA6, SPCS2, SPIC, SPPL2A, SPRY1, SPRY3, SRSF7, ST6GALNAC3, STC1, STEEP1, STIL, STX17, STXBP5, SUCNR1, SUMO1, SURF6, SUSD6, SV2B, SVIP, SYAP1, SYNPO2, SYT6, SYTL4, TAP2, TAS2R5, TCF7L1, TECPR2, TENT4A, TEP1, TESPA1, TFAM, TFEC, TFPI, TGIF2, THUMPD2, TIAM1, TIMM10B, TLL1, TLN2, TLR7, TLR8, TM9SF2, TMBIM4, TMCO5A, TMEM11, TMEM130, TMEM177, TMEM18, TMEM184C, TMEM200C, TMEM216, TMEM245, TMEM52B, TMEM67, TMEM87B, TMPRSS11A, TMPRSS4, TNFRSF9, TNFSF13B, TNMD, TNR, TOR1AIP1, TPBG, TRABD2B, TRIB2, TRIM13, TRIM58, TRPM3, TSHZ2, TTC14, TTLL5, TTR, TXNDC8, UAP1, UBC, UBE2V2, UBN2, UBTD2, UBXN2A, UBXN2B, UGT1A1, UGT1A10, UGT1A6, UGT2A1, UGT2B4, UNC45B, UNC5D, UNC80, UQCR11, USP13, USP38, UTP14C, UTP4, UVSSA, VCAM1, VIL1, VMP1, VPS36, VPS37B, VWA8, WASF3, WDHD1, WDPCP, WDR12, WDR20, WDR3, WDR31, WDR35, WDR37, WDR7, WDR97, WWTR1, ZBED3, ZBTB14, ZBTB34, ZBTB37, ZBTB7C, ZC3H12B, ZC3H13, ZFP1, ZFP69B, ZKSCAN3, ZKSCAN8, ZMAT5, ZNF141, ZNF226, ZNF253, ZNF257, ZNF260, ZNF283, ZNF304, ZNF320, ZNF324, ZNF345, ZNF35, ZNF365, ZNF384, ZNF397, ZNF430, ZNF432, ZNF490, ZNF497, ZNF507, ZNF546, ZNF548, ZNF559-ZNF177, ZNF562, ZNF587, ZNF599, ZNF607, ZNF619, ZNF626, ZNF670, ZNF677, ZNF688, ZNF701, ZNF713, ZNF716, ZNF74, ZNF772, ZNF843, ZNF85, ZNF875, ZNF99
